Gene lists read by software from the paper's tables and supplementary files (Rummagene). Names were converted to human gene symbols, whatever the organism studied; row order is not kept.

Genes (58): SRARP, C11orf97, CCDC146, SPTBN2, ITIH4, BMP1, ITPR2, RABGAP1L, ELL, FSAF1, HAGH, SOCS3, PCNT, PNLIP, PPM1A, KRT1, SKIC2, MAEA, KRT9, CABP1, COG4, DUSP29, PLB1, PRDM12, FARSB, PHB2, ERC2, LPCAT2, CLK3, FAM50A, A1BG, ZNF585B, SERPINB7, KRT6A, GATM, APPBP2, CCDC152, UBA52, TPD52L1, MYO3B, ZNF630, PDZD2, ATR, CACNG8, KRT6B, EPHX4, HMOX1, SACS, PRAMEF9, IL16, EXOSC7, GLRB, CKAP2L, TOR3A, MIEF1, MBD4, ZNF451, RUBCN
Column: biomolecules-10-00495.nxml--Gene_Name
Caption: blood exosomes of HFs and BCPs were 24% and 42%, respectively (Table 6 and **Table 7**)  Unique Exosomal Proteins Identified in Total Blood of BCPsIGHV3-74C11orf97TRBV4-3SOCS3PDZD2SPTBN2ERC2COX7A2P2SERPINB7MBD4PCNTKRT6AA1BGKRT6BKRT1HMOX1BMP1PNLIPKRT9GLRBCLK3GATMELLUBA52PPM1AATRIL16FAM50AITPR2ITIH4EXOSC7SKIV2LHAGHTPD52L1ZNF630CCDC152ZNF585BRABGAP1LPRAMEF9DUPD1PLB1LPCAT2MAEASSX9PEPHX4CKAP2LCCDC146C1orf131SRARPMYO3BCACNG8RUBCNAPPBP2PHB2TOR3APRDM12COG4MIEF1FARSBSACSCABP1ZNF451

Paper: PMC7226042
